Paper: PMC11203093
Gene lists read by software from the paper's tables and supplementary files (Rummagene). Names were converted to human gene symbols, whatever the organism studied; row order is not kept.

Column: genes-15-00795.nxml-Table_3-Nearest_Gene
Genes (42): HEPACAM2, ZBTB7C, CSMD1, LRFN2, UGGT2, NKAIN2, EFCC1, LRRC4, TPRG1, DIRAS2, CALCR, PANX1, MRPS24, NMD3, FANCG, ST6GALNAC3, SIVA1, HMGCL, SND1, COL18A1, GUCY2F, FGF12, IFNAR1, VEPH1, TIGD3, MKRN3, CTNND2, CHRNA1, VSIG1, CTBP1, USH2A, PTCHD1, RCAN1, IFT54, SYT14, ADAM17, GRM8, AMOTL2, FRMPD3, TENM1, EDN2, LRP1B
